Source: Rummagene, which extracts columns of genes from supplementary tables. Genes are given as human symbols even where the study used another organism, and not in the table's order.

Genes (7): BIN1, GRN, PSEN1, PSEN2, EPHA1, MAPT, APP
Column: v1.xml-Table_3-Gene

Paper: PMC5874398
